Gene lists read by software from the paper's tables and supplementary files (Rummagene). Names were converted to human gene symbols, whatever the organism studied; row order is not kept.

Genes (39): ADCY5, CALY, CREB3, DRD4, GNAL, GNAO1, GRIA2, GRIK5, ITPR1, ITPR3, KCNC4, KCNJ9, KIF5A, LIN7A, LIN7C, MEF2C, P2RX7, PPFIA3, PPFIA4, PREPL, PRKCG, RAB3A, SLC18A3, SNCA, SNCAIP, STX1A, STX3, STXBP1, SYN1, SYN3, SYNJ1, SYT13, SYT2, SYT3, SYT4, SYTL4, TSPOAP1, UNC13A, WNT7A
Column: 42003_2024_7273_MOESM1_ESM.pdf-61-Unnamed_0

Genes (56): ADD2, ANKS1B, ARF1, ARFGAP1, ARHGAP44, ATP1A1, BCL11A, BNIP3, CACNG7, CAMK2A, CAMK2N1, CDH2, CPEB1, DBNL, DCLK1, DLG4, DLGAP3, DMTN, DNAJC6, EPS8, FBXO45, GRIA1, GRIA2, GRIA3, GRID1, GRIK2, GRIK3, GRIK5, GSG1L, HOMER1, ITPR1, KLHL17, LIN7A, LIN7C, LRFN1, LRP8, LZTS3, MINK1, NEURL1, NLGN4X, PDPK1, PICK1, PJA2, PRKCG, PSD, PSD3, RTN4, SH2D5, SHANK3, SHISA8, SPTBN1, STX1A, SYN1, SYN3, SYNDIG1, SYNGAP1
Column: 42003_2024_7273_MOESM1_ESM.pdf-61-TMEM108

Genes (22): MEF2C, NAPB, P2RX7, PPFIA3, PPFIA4, PREPL, RAB3A, SNCA, SNCAIP, SNPH, STX1A, STX3, STXBP1, SYN1, SYN3, SYNJ1, SYT13, SYT2, SYT3, SYT4, SYT6, SYTL4
Column: 42003_2024_7273_MOESM1_ESM.pdf-62-UNC13A

Genes (20): ADCY5, CALY, CAMK2A, CAMK2B, CREB3, DRD4, GNAL, GNAO1, GRIA2, ITPR1, ITPR3, KCNJ9, KIF5A, MAPK13, PPP2R2C, PPP2R5A, PPP2R5B, PPP3CC, PRKACB, PRKCG
Column: 42003_2024_7273_MOESM1_ESM.pdf-63-Unnamed_0

Genes (57): ADD2, ANKS1B, ARF1, ARFGAP1, ARHGAP44, ATP1A1, BCL11A, BNIP3, CACNG7, CAMK2A, CAMK2N1, CDH2, CHRM2, CPEB1, DBNL, DCLK1, DLG4, DLGAP3, DMTN, DNAJC6, EPS8, FBXO45, GRIA1, GRIA2, GRIA3, GRID1, GRIK2, GRIK3, GRIK5, GSG1L, HOMER1, ITPR1, KLHL17, LIN7A, LIN7C, LRFN1, LRP8, LZTS3, MINK1, NEURL1, NLGN4X, PDPK1, PICK1, PJA2, PRKCG, PSD, PSD3, RTN4, SH2D5, SHANK3, SHISA8, SPTBN1, STX1A, SYN1, SYN3, SYNDIG1, SYNGAP1
Column: 42003_2024_7273_MOESM1_ESM.pdf-63-TMEM108

Genes (27): APBA1, LIN7C, MCTP1, MEF2C, NAPB, P2RX7, PPFIA3, PPFIA4, PREPL, RAB3A, SNCA, SNCAIP, SNPH, STX1A, STX3, STXBP1, SYN1, SYN3, SYNJ1, SYT13, SYT2, SYT3, SYT4, SYT6, SYTL4, UNC13A, WNT7A
Column: 42003_2024_7273_MOESM1_ESM.pdf-64-BAIAP3

Genes (8): CAMK2A, CASK, CHAT, DNAJC5, DOC2A, DRD4, GRIK5, KCNC4
Column: 42003_2024_7273_MOESM1_ESM.pdf-65-LIN7A

Genes (12): BCL11B, CORIN, FOXA2, MAP2, NANOG, PAX6, POU5F1, PPP1R1B, SOX1, SOX2, TH, TP53
Column: 42003_2024_7273_MOESM1_ESM.pdf-70-Antibody

Genes (10): ASCL1, BCL11B, DRD1, DRD2, FOXG1, FOXP1, FOXP2, GSX2, OTX2, PPP1R1B
Column: 42003_2024_7273_MOESM1_ESM.pdf-72-Gene

Genes (11): CHCHD2, CHI3L1, COBL, COL21A1, DLX6, GMPR, GRM4, IER3, NETO1, NRGN, PNOC
Column: 42003_2024_7273_MOESM1_ESM.pdf-74-Genes

Genes (237): AAMP, ABCF3, ACHE, ACSL6, ACVR1B, ALDOA, ALK, AP2M1, APBB2, ARCN1, ARF1, ARF4, ARFGAP1, ARHGAP20, ARL1, ATP1B1, ATP6V1G2, BCAT1, CA10, CACNB2, CACNB4, CAMK2A, CAMK2D, CAMSAP1, CAST, CBX4, CHCHD2, CHRM3, CLCN4, CNTN1, CNTNAP5, COBL, COG3, COL23A1, CORT, COX6A1, CPNE4, CREB3, CREM, CRH, CRIP2, CRY2, CXXC4, CYLD, CYP51A1, DAB2IP, DAPK3, DCX, DDX25, DDX3Y, DGKH, DHPS, DLGAP3, DLX6, DNAJC6, DNM3, DOK4, DPF1, DRD1, DRD2, DUSP7, EBP, EGR3, EPHA10, ETV1, FABP3, FDFT1, FDPS, FGF13, FGF14, FTO, FUCA1, FUT8, FXYD7, GABRA2, GABRA4, GABRD, GDAP1L1, GFPT1, GLS, GNAL, GNAO1, GNAQ, GOLGA2, GORASP2, GOT1, GPR107, GPR85, GPX4, GRIN1, GTF2F1, GUCY1A2, H2AC25, HAGHL, HCFC1R1, HMGCR, HMGCS1, HOOK1, HS6ST2, HSF2, HSPA12A, IDI1, INSIG1, KCNAB1, KCNC4, KCNF1, KCNJ9, KIRREL3, KITLG, KLF16, KLHL12, KLHL13, LHFPL4, LIN7A, LMO4, LSM11, MAGEH1, MAGEL2, MAP2K1, MAP3K9, MAP9, MAPT, MARK1, MAST2, MDH1, MEF2D, MGAT4A, MORF4L1, MRPL10, MRPL18, MRPL2, MRPS18B, MTSS1, MYADM, MYO1B, NAPG, NBL1, NDUFS2, NDUFV2, NETO1, NEU1, NGEF, NLK, NME7, NOLC1, NOVA2, NPY, NR4A3, NRG1, NUDT2, OSBP, PACSIN1, PAK6, PCDH1, PCP4L1, PDE1B, PDHX, PEG10, PGM2L1, PIP5K1B, PITPNM1, PJA2, PKIB, PLEKHB2, PLXDC1, PLXNC1, PPM1H, PPP1R15A, PPP2R2C, PRICKLE1, PRKAB1, PRKACA, PRKAR1A, PRKCD, PRKCE, PRKCG, PRNP, PSMA5, PTPN5, RAB27B, RAB39B, RAB3A, RAB3C, RAB40C, RAB6B, RABIF, RAP1GDS1, RASGRF1, RASGRP2, RIC3, RIMS4, RNF126, RNF38, RNMT, RPP25, RTN1, SEC61A1, SLC35A2, SLC35E1, SLC39A3, SLC7A8, SMPD3, SNTG1, SOX1, SPTBN1, SQLE, SRA1, SRD5A1, SRP54, SRPRB, SST, STARD4, STMN2, STXBP2, SV2A, SYNGR3, SYNJ1, SYNJ2, SYT3, THOC3, TMOD2, TRAPPC5, TRIB2, TRIM3, TSPYL5, TUBG2, TUSC2, TXNL1, UNC13A, VAMP2, VDAC3, VIP, XPO7, YKT6, YWHAH, ZMYND19, ZRANB1
Column: 42003_2024_7273_MOESM3_ESM.csv--Unnamed_0

Genes (104): ABCC4, ADAMTS9, ADD3, ANKS6, ANTXR1, ANTXR2, ARRDC3, ASXL1, ATF7IP, ATP10D, ATP11A, ATRX, AXL, BAZ1A, BAZ2B, BOC, BST2, BTNL9, C1RL, CAPG, CD44, CD74, CDK2, CELSR1, CFLAR, CHI3L1, CHST6, CLIC4, COL21A1, CPNE3, CRB1, DDR1, DHRS3, DOCK1, DYNLT2, EFHD1, ERC1, FGFR3, GBGT1, GJA1, GMPR, GPNMB, HEPH, IER3, IMMP2L, INPP5D, INPPL1, ITFG2, ITGB1, ITPR2, KCNN3, KCTD15, KIF13A, LOXL2, LOXL3, LRIG1, LTBP1, LTBP3, MAP4K4, MAT2A, MDM4, MEGF10, MID1, MSN, MSRA, NCOA1, NEK9, NEO1, NFATC4, NSD1, NUP210, PHC2, PODXL, PPP2R2B, PRELP, RIN3, RPS27L, RPS6, RYK, SAXO6, SCARB1, SDC4, SERPING1, SGPL1, SH3BGRL2, SLC13A3, SLC16A9, SLC2A12, SLC7A5, SMARCC1, SMO, SMYD3, SOX5, SRPX, SYNCRIP, TGFBR3, TRIM22, TTC28, UHRF1, YAP1, ZC3HAV1, ZNF217, ZNF292, ZNF423
Column: 42003_2024_7273_MOESM4_ESM.csv--Unnamed_0

Genes (124): ANKRD55, ANKS1B, ARC, ARFGEF3, ARHGAP20, ARPP21, BRINP2, CA10, CAMSAP1, CBX4, CCDC184, CDH13, CLCN4, COL26A1, CRH, CRY2, DACT3, DCLK1, DCX, DIRAS2, DLGAP3, DNAJC6, DOK4, DPF1, DUSP4, DUSP7, EGR3, ELFN1, ETV1, FABP3, FBXL16, FBXO27, FGF13, FRMPD4, FXYD7, GDAP1L1, GDPD5, GLRA3, GNAL, GOLGA2, GRHL1, GRIK3, GRM4, GUCY1A2, HEXIM1, HMGCR, HMGCS1, HRH2, IQSEC2, KCNF1, KCNJ9, KIRREL3, LDAF1, LHFPL4, LMO4, LRRC73, MAP9, MARK1, MAST2, MATCAP2, MEF2D, MVD, MYO16, MYO1B, NGEF, NOG, NPAS4, NR4A2, NR4A3, NRGN, NRN1, NRSN1, NUDT21, NXPH3, PAK6, PCDH1, PCP4L1, PDZD4, PHF24, PIP5K1B, PITPNM1, PITPNM3, PLEKHB2, PLPPR4, PNOC, PPP2R2C, PRKCD, RAB11FIP4, RAB3A, RAB3C, RAB40C, RAP1GAP2, RAP1GDS1, RASGRF1, RBFOX2, RCAN3, RETREG2, RGS7BP, RIMS4, RNF152, RNMT, RTN1, SAR1A, SELENOI, SMPD3, SPAG1, SQLE, SRD5A1, SST, STARD4, SYBU, SYNGR3, SYT6, TADA1, TBC1D22B, TENM1, TESC, TRIB2, UNC13A, VIP, WDR37, WRNIP1, YJEFN3, ZIC4
Column: 42003_2024_7273_MOESM5_ESM.csv--Unnamed_0

Genes (70): ABCC4, ABI3BP, ACCS, ADCYAP1R1, BAZ1A, BAZ2B, BOC, C1RL, CAPG, CCDC14, CD44, CD74, CHI3L1, CNTRL, COL21A1, CSRP2, ECHDC2, EFS, ENHO, GALNT16, GBGT1, GMPR, GPNMB, GRAMD2B, HMGN5, IER3, INPP5D, ITFG2, KCNN3, KCTD15, KIAA1217, MAST4, MAVS, MED12, MEGF10, MFAP4, MLH3, MOV10, MTTP, MYO5C, NEK9, NFATC2, NPFFR1, NUP188, PIWIL4, PLD2, PRELP, PRSS23, RBMX, RPS27L, SAXO6, SCARB1, SDC4, SERPING1, SLC24A4, SLC2A12, SMYD2, STON2, STOX1, TBC1D1, TCN2, TGFBR3, THBS4, TRAF3IP2, TRIM22, UCP2, VSIR, ZBED5, ZNF292, ZNF70
Column: 42003_2024_7273_MOESM6_ESM.csv--Unnamed_0

Paper: PMC11585662
